Paper: PMC9474743
Source: Rummagene, which extracts columns of genes from supplementary tables. Genes are given as human symbols even where the study used another organism, and not in the table's order.

Column: v1.xml--Antibodies
Genes (39): CTC1, GAPDH, SHLD2, RNF8, POLR2A, WRN, LIG3, ASTE1, STN1, BRCA2, PARP1, CUL4A, XRCC6, RAD51, RIF1, WDR70, XRCC5, PALB2, POLA1, BLM, PRIM1, MCM7, POLA2, UIMC1, BRCA1, DDB1, NHEJ1, SMC1A, BARD1, XRCC1, PCNA, ABRAXAS1, RAD52, MAD2L2, ATM, LIG4, RNF20, EXO1, HSPA1A

Column: v1.xml--Gene
Genes (7): STN1, GAPDH, BRCA1, BRCA2, RAD51, BARD1, MAD2L2
